Paper: PMC8833109
Source: Rummagene, which extracts columns of genes from supplementary tables. Genes are given as human symbols even where the study used another organism, and not in the table's order.

Column: aging-14-203847-s004.xls-PEA_Proteomics-Unnamed_1
Caption: are indicated in Table 1 (Full list of biomarkers measured in each assay in **Supplementary Table 2**)
Genes (981): AARSD1, ABHD14B, ABL1, ACAN, ACE2, ACP6, ACVRL1, ADA, ADAM15, ADAMTS13, ADGRE2, ADGRG1, ADGRG2, ADM, AGR2, AGR3, AGRP, AHCY, AIFM1, AKT1S1, ALCAM, ALDH1A1, ALDH3A1, AMBP, AMIGO2, AMN, ANG, ANGPT1, ANGPT2, ANGPTL1, ANGPTL3, ANGPTL4, ANGPTL7, ANPEP, ANXA1, ANXA10, ANXA11, ANXA4, AOC1, AOC3, APBB1IP, APEX1, APLP1, APOM, APP, AREG, ARG1, ARHGAP1, ARHGEF12, ARNT, ARSA, ARSB, ARTN, ASAH2, ASGR1, ATG4A, ATP6AP2, ATP6V1F, AXIN1, AXL, AZU1, B4GALT1, B4GAT1, BACH1, BAG6, BAMBI, BANK1, BCAM, BCAN, BCL2L11, BCR, BDNF, BGN, BID, BIRC2, BLVRB, BOC, BST1, BST2, BTC, BTN3A2, C1QTNF1, C2, CA1, CA12, CA13, CA14, CA2, CA3, CA4, CA5A, CA6, CA9, CADM3, CALCA, CALR, CAMKK1, CANT1, CAPG, CARHSP1, CASP3, CBL, CCDC80, CCL11, CCL13, CCL14, CCL15, CCL16, CCL17, CCL18, CCL19, CCL2, CCL20, CCL21, CCL22, CCL23, CCL24, CCL25, CCL27, CCL28, CCL3, CCL4, CCL5, CCL7, CCL8, CCN1, CD109, CD160, CD163, CD164, CD177, CD1C, CD200, CD200R1, CD207, CD209, CD244, CD27, CD274, CD28, CD2AP, CD300C, CD300LF, CD300LG, CD302, CD33, CD38, CD4, CD40, CD40LG, CD46, CD48, CD5, CD58, CD59, CD6, CD63, CD69, CD70, CD74, CD79B, CD83, CD84, CD93, CD99L2, CDCP1, CDH1, CDH15, CDH17, CDH2, CDH3, CDH5, CDH6, CDHR5, CDKN1A, CDNF, CDON, CDSN, CEACAM1, CEACAM3, CEACAM5, CEACAM8, CERT1, CES1, CES2, CETN2, CFC1, CFHR5, CGA, CHI3L1, CHIT1, CHL1, CHRDL2, CKAP4, CLEC10A, CLEC11A, CLEC14A, CLEC1A, CLEC1B, CLEC4A, CLEC4C, CLEC4D, CLEC4G, CLEC5A, CLEC6A, CLEC7A, CLMP, CLSPN, CLSTN1, CLSTN2, CLSTN3, CLUL1, CNDP1, CNTN1, CNTN2, CNTN4, CNTN5, CNTNAP2, COCH, COL18A1, COL1A1, COL4A1, COLEC12, COMP, COMT, CPA1, CPA2, CPB1, CPE, CPM, CPXM1, CR2, CRADD, CRELD2, CRH, CRHBP, CRIM1, CRIP2, CRIPTO, CRISP2, CRKL, CRNN, CRTAC1, CRTAM, CRX, CSF1, CSF2RA, CSNK1D, CST3, CST5, CST6, CSTB, CTF1, CTRC, CTSC, CTSD, CTSF, CTSH, CTSL, CTSO, CTSS, CTSV, CTSZ, CX3CL1, CXADR, CXCL1, CXCL10, CXCL11, CXCL12, CXCL13, CXCL16, CXCL5, CXCL6, CXCL8, CXCL9, DAB2, DAG1, DAPP1, DCBLD2, DCN, DCTN1, DCTN2, DDAH1, DDC, DDR1, DECR1, DEFA1, DEFB4A, DFFA, DGKZ, DIABLO, DKK3, DKKL1, DLK1, DLL1, DNAJB1, DNER, DPEP1, DPEP2, DPP10, DPP4, DPP6, DPP7, DRAXIN, DSC2, DSG3, DSG4, DUSP3, ECE1, EDA2R, EDAR, EDIL3, EFEMP1, EFNA4, EGF, EGFL7, EGFR, EGLN1, EIF4B, EIF4G1, EIF5A, ENAH, ENG, ENO2, ENPP2, ENPP7, ENTPD2, ENTPD5, ENTPD6, EPHA10, EPHA2, EPHB4, EPHB6, EPO, ERBB2, ERBB3, ERBB4, ERBIN, EREG, ESAM, ESM1, EZR, F11, F7, FABP2, FABP4, FABP9, FADD, FAM3B, FAM3C, FAP, FAS, FASLG, FBP1, FCAR, FCER2, FCGR2A, FCGR3B, FCN2, FCRL1, FCRL3, FCRL5, FCRL6, FCRLB, FES, FETUB, FGF19, FGF2, FGFBP1, FGFR2, FGR, FHIT, FKBP1B, FKBP4, FKBP5, FKBP7, FLI1, FLRT2, FLT4, FOLR1, FOLR2, FOLR3, FOSB, FOXO1, FRZB, FSTL3, FUCA1, FURIN, FUT8, FXYD5, GAL, GALNT10, GALNT2, GALNT3, GAS6, GBP2, GCG, GCNT1, GDF15, GDNF, GFRA2, GFRA3, GGT5, GH2, GHRL, GKN1, GLB1, GLO1, GLRX, GNLY, GP1BA, GPC1, GPNMB, GRAP2, GRN, GSAP, GSTP1, GUSB, GZMA, GZMB, GZMH, HAGH, HAO1, HAVCR1, HAVCR2, HCLS1, HDGF, HEXIM1, HGF, HMOX1, HMOX2, HNMT, HPGDS, HS3ST3B1, HS6ST1, HSD11B1, HSP90B1, HSPG2, HTRA2, ICA1, ICAM1, ICAM2, ICAM3, ICOSLG, IDUA, IFI30, IFNG, IFNGR1, IFNL1, IFNLR1, IGF1R, IGF2R, IGFBP1, IGFBP3, IGFBP6, IGFBP7, IGFBPL1, IGSF3, IKBKG, IKZF2, IL10, IL10RA, IL10RB, IL12B, IL12RB1, IL13, IL13RA1, IL15, IL16, IL17A, IL17C, IL17D, IL17RA, IL17RB, IL18, IL1R1, IL1R2, IL1RN, IL2, IL20RA, IL27, IL2RB, IL32, IL33, IL36R, IL3RA, IL4, IL4R, IL5, IL6, IL6R, IL7, IL7R, ILKAP, IMPA1, ING1, INHBC, INPPL1, IQGAP2, IRAG2, IRAK1, IRAK4, IRF9, ISLR2, ITGA11, ITGA5, ITGA6, ITGAM, ITGAV, ITGB1, ITGB1BP1, ITGB1BP2, ITGB2, ITGB5, ITGB6, ITGB7, ITM2A, JAM2, JUN, KAZALD1, KIFBP, KIR2DL3, KIRREL2, KIT, KITLG, KLB, KLK10, KLK11, KLK12, KLK13, KLK6, KLRD1, KPNA1, KRT19, KYAT1, KYNU, LAG3, LAIR1, LAIR2, LAMA4, LAMP3, LAT, LAT2, LAYN, LCN2, LEP, LEPR, LGALS7, LGMN, LHB, LIF, LIFR, LILRA5, LILRB1, LILRB2, LILRB4, LILRB5, LPL, LRIG1, LRP1, LRP11, LRRN1, LTA, LTA4H, LTBP2, LTBR, LXN, LY75, LY9, LYAR, LYN, LYPD1, LYPD3, LYVE1, MAD1L1, MAEA, MAGED1, MANF, MAP2K6, MAP4K5, MAPT, MARCO, MASP1, MATN2, MATN3, MAX, MB, MBL2, MCFD2, MDGA1, MEGF9, MEP1B, MEPE, MERTK, MESD, MET, METAP1, METAP1D, METRNL, MFAP5, MFGE8, MGMT, MIA, MIF, MILR1, MMP10, MMP12, MMP2, MMP3, MMP7, MMP9, MOG, MPO, MRC2, MSLN, MSMB, MSR1, MVK, MYOC, NAA10, NAAA, NADK, NBL1, NBN, NCAM1, NCAN, NCF2, NCLN, NCR1, NDRG1, NECTIN2, NECTIN4, NEFL, NF2, NFATC3, NFKBIE, NGF, NID1, NID2, NINJ1, NMNAT1, NOMO1, NOS3, NOTCH1, NPDC1, NPM1, NPPB, NPPC, NPTXR, NQO2, NRP1, NRP2, NRTN, NTF3, NTF4, NTRK2, NTRK3, NUB1, NUCB2, NUDT5, NXPH1, OMD, OMG, OPTC, OSM, OSMR, P4HB, PADI2, PAEP, PAG1, PAK4, PAM, PAMR1, PAPPA, PARK7, PARP1, PCDH17, PCOLCE, PCSK9, PDCD1, PDCD1LG2, PDGFC, PDGFRA, PDGFRB, PDP1, PEAR1, PEBP1, PECAM1, PFDN2, PFKM, PGF, PGLYRP1, PHOSPHO1, PI3, PIK3AP1, PILRA, PILRB, PLA2G10, PLA2G4A, PLA2G7, PLAUR, PLIN1, PLTP, PLXDC1, PLXNA4, PLXNB1, PLXNB2, PLXNB3, PMVK, PODXL, PODXL2, PON2, PON3, PPIB, PPM1B, PPP1R2, PPP1R9B, PPP3R1, PPY, PRCP, PRDX1, PRDX3, PRDX5, PRDX6, PREB, PRELP, PRKAB1, PRKCQ, PRKRA, PROC, PROK1, PRSS2, PRSS27, PRSS8, PRTFDC1, PRTG, PRTN3, PSG1, PSIP1, PSMA1, PSME1, PTH1R, PTK7, PTN, PTPN1, PTPN6, PTPRF, PTPRJ, PTPRS, PTS, PTX3, PVALB, PVR, PXN, QDPR, QPCT, RARRES1, RARRES2, RASA1, RASSF2, RBKS, RCOR1, REG1A, REG3A, REG4, RELT, REN, RET, RETN, RGMA, RGMB, RGS8, RIGI, RNASE3, RNF31, ROBO1, ROBO2, ROR1, RPS6KB1, RRM2B, RSPO1, RSPO3, RTN4R, S100A11, S100A12, S100A4, S100P, SAA4, SCAMP3, SCARA5, SCARB2, SCARF1, SCARF2, SCGB1A1, SCGB3A1, SCGB3A2, SDC1, SDC4, SELE, SELL, SELP, SELPLG, SEMA3F, SEMA4C, SEMA7A, SERPINA12, SERPINA5, SERPINA7, SERPINA9, SERPINB6, SERPINB8, SEZ6L, SEZ6L2, SFRP1, SFTPD, SH2B3, SH2D1A, SIGLEC1, SIGLEC10, SIGLEC6, SIGLEC7, SIRPB1, SIRT2, SIRT5, SIT1, SKAP1, SLAMF1, SLAMF7, SLAMF8, SLITRK2, SLITRK6, SMAD1, SMOC1, SMOC2, SMPD1, SNAP23, SNAP29, SNCG, SOD1, SOD2, SORCS2, SORT1, SOST, SPARC, SPARCL1, SPINK1, SPINK5, SPINT1, SPINT2, SPOCK1, SPON1, SPON2, SPP1, SPRY2, SRC, SRP14, SRPK2, SSC4D, ST3GAL1, ST6GAL1, STC1, STIP1, STK4, STX16, STX6, STX8, STXBP3, SULT1A1, SULT2A1, SUMF2, TACC3, TACSTD2, TAFA5, TANK, TBCB, TCL1A, TCL1B, TCN2, TDRKH, TEK, TF, TFF2, TFF3, TFPI, TFPI2, TGFA, TGFBI, TGFBR2, TGFBR3, TGM2, THBS2, THBS4, THOP1, THPO, TIE1, TIGAR, TIMD4, TIMP1, TIMP4, TINAGL1, TLR3, TMPRSS15, TMPRSS5, TMSB10, TNC, TNF, TNFRSF10A, TNFRSF10B, TNFRSF10C, TNFRSF11A, TNFRSF11B, TNFRSF12A, TNFRSF13B, TNFRSF13C, TNFRSF14, TNFRSF19, TNFRSF1A, TNFRSF1B, TNFRSF21, TNFRSF4, TNFRSF6B, TNFRSF9, TNFSF10, TNFSF11, TNFSF12, TNFSF13, TNFSF13B, TNFSF14, TNNI3, TNR, TNXB, TOP2B, TP53, TPP1, TPPP3, TPSAB1, TRAF2, TREM1, TREML2, TRIM21, TRIM5, TRRAP, TSHB, TSLP, TUBGCP5, TXLNA, TXNDC5, TYMP, TYRO3, UBE2F, UMOD, UNC5C, USP8, VAMP5, VASH1, VASN, VCAM1, VCAN, VEGFA, VEGFC, VEGFD, VIM, VSIG2, VSIG4, VSTM1, VWC2, WAS, WASF1, WASF3, WFDC2, WFIKKN1, WFIKKN2, WIF1, WNT9A, WWP2, XCL1, XG, XPNPEP2, YES1, ZBTB16, ZBTB17
